Paper: PMC10940205
Source: Rummagene, which extracts columns of genes from supplementary tables. Genes are given as human symbols even where the study used another organism, and not in the table's order.

Column: v319.xml-Table_1-DNAAF
Genes (19): DAW1, CFAP300, DNAAF6, DNAAF4, DNAAF5, DNAAF1, DNAAF9, DNAAF10, DNAAF3, PIH1D1, DNAAF8, ZMYND10, SPAG1, DNAAF11, CFAP298, DNAAF2, LRRC56, PIH1D2, DNAAF19

Column: v319.xml-Table_2-DNAAF
Genes (11): PIH1D2, DNAAF8, DNAAF1, PIH1D1, DNAAF4, DNAAF11, DNAAF2, DNAAF6, LRRC56, DNAAF3, SPAG1

Column: v319.xml-Table_3-Unnamed_0
Genes (5): DNAAF1, LRRC56, DNAAF2, DNAAF8, SPAG1
